Source: Rummagene, which extracts columns of genes from supplementary tables. Genes are given as human symbols even where the study used another organism, and not in the table's order.

Genes (6): ALAD, CPOX, HMBS, PPOX, UROD, UROS
Column: peerj-06-5345-s005.xlsx-heme-protein; peerj-06-5345-s008.xlsx-heme-protein
Caption: The nucleotide sequences (and their detailed information) identified in this study are summarized in **Table S2**  Table S2. Details of the nucleotide sequences retrieved from the transcriptomic data of Karenia brevis, Karlodinium venficum and Lepidodinium chlorophorum.This table provides the contig/accession numbers, A + T contents of the coding regions, presence/absence of the spliced-leader sequence and the actual nucleotide sequences of the transcripts assessed in this study  Click here for additional data file

Paper: PMC6078071
